Paper: PMC10565211
Gene lists read by software from the paper's tables and supplementary files (Rummagene). Names were converted to human gene symbols, whatever the organism studied; row order is not kept.

Column: Table4.xlsx-Common_Genes_COAD_177genes-Unnamed_4
Caption: Click here for additional data file
Genes (6): HOXB6, SRGAP2, PON2, SKAP1, PCDHGA10, MGAT5

Column: Table7.xlsx-DEG-Unnamed_2
Caption: Click here for additional data file
Genes (134): CD83, GABARAPL1, QPRT, CAV1, OAS1, NEDD9, RHOBTB1, RCOR2, LATS2, FLT1, BST2, IFI6, FANCB, METTL25, RABGAP1L, ABLIM3, CD33, RSAD2, UBE2L6, ALPK1, REEP1, CXCL5, PIK3IP1, FOSB, INSL4, SESN3, WIPF2, RAB3IP, R3HDM1, PRR9, MTF1, AKAP12, IFIT3, HELZ2, DUOX2, MCFD2, IGF2BP1, GDE1, FAM222B, H2AC6, LHFPL6, MLLT3, EPSTI1, TMEM140, SIDT2, DDX60L, ZC3HAV1, RLN2, CDKN1A, KLF3, HIVEP2, RUFY4, PLAT, KIAA0040, ALG12, SBK1, NATD1, BATF2, SMIM13, HABP4, ZNF268, HMGA2, IFI16, KANSL3, OLR1, MAP3K13, DYRK4, CLCN5, ZNF827, FRMD4B, TSC22D3, PUDP, FAM149A, ILDR2, RIGI, PLSCR1, TSC1, EEF1A1, TLK2, MEF2A, GMPR, SLC4A10, BIRC3, MYLIP, SLC2A3, TSLIG1, BICD2, NECTIN1, H2BC21, RGL1, KITLG, MSX2, MX1, APOL2, ANKRD1, IRF9, RORA, NOD2, SEMA6A, MAST4, FAM114A1, WASHC3, LITAF, SAMD9L, HOXA7, IL1R1, DAB2, CREBRF, GLUL, MAP1LC3B, SUMF1, BACH1, RAC2, TMEM184B, SLC28A3, C1orf116, FGFR1OP2, C17orf58, PPP1R3B, KLHL31, TMCC1, JUN, SPOPL, XAF1, ISG15, MACC1, CEACAM1, SAMD9, SLC5A3, IL7R, B3GALT5, GOLGA1, IFIT1, RASAL2

Column: Table7.xlsx-DEG-Unnamed_7
Caption: Click here for additional data file
Genes (70): CYP4F11, SPRYD7, S100P, HGD, NECAB3, CAPN8, IGFBP2, NADSYN1, MST1R, HR, ITGA3, ID1, COL7A1, SEL1L3, TMEM63B, FADS3, RHBDF2, ATP8B1, RARRES2, EPHX1, LFNG, B3GNT3, ERBB3, CYP4F3, VIL1, PIGU, AKR1B10, ANGPTL4, FBRSL1, SLC6A6, SIRT7, G6PD, TFF1, ALDH3A1, DUSP23, NQO1, TENM3, IL17RC, HSF4, DHRS2, NOTCH3, SLC7A11, CTSD, PLAU, ADAM15, C2orf72, PNPLA6, NHERF2, MUC5AC, FZD6, ABCC3, PIK3C2B, DDIT4, PANX2, ETV4, PGLS, MAMDC4, SYT17, CPT1A, CDH17, MAB21L4, PLEC, ENTPD8, H4C3, ITGB4, ATAD3B, FZD7, MUC1, BRICD5, INHBB

Column: Table2.xlsx-DLD1-Interactome-Transcriptome--Igf2bp1_interactome_in_DLD1-GFP_cells; Table6.xlsx-Sheet1-Igf2bp1_interactome_in_DLD1-GFP_cells
Caption: Click here for additional data file
Genes (1635): MYO18A, EGR1, GAK, SEL1L3, CASP8, MBNL1, EAF1, SLC35D1, PMP22, GATAD2B, LRP8, RORA, COG6, NRAS, GLE1, PLCB3, NARS1, FNDC3A, PPP4R2, TTPAL, CXCL14, ITGAX, TPT1, PDGFA, UHRF2, CFDP1, AGO2, MTHFD2, RAB7A, PPP4C, MIDN, RPS27, RSL24D1, CHD9, SELENON, HSPA9, RPL14, UGGT1, NCKAP1, ENSA, DCAKD, PRKDC, DDX60L, EIF3H, TM9SF3, RALGPS2, UGCG, TEAD3, APLP2, PPP1R15B, G3BP1, XBP1, TMX3, DHFR, SNRNP70, FAM169A, ELF3, PDCD4, NEK7, PTGES, EML4, UBTF, PRKAR1A, RAD51B, MAST1, KDM6B, SND1, ACOT9, RPN1, RAI1, DDX17, WEE2, ASXL1, RPL35, SLC27A4, CSE1L, SPEN, CDC42SE1, PPP5C, RPL5, DAG1, GPR35, PTPRJ, E2F3, PPP2R1A, XRN2, MAST3, CDH18, RPL7A, DUSP8, CLCN4, CAST, DAD1, TMEM33, MEIS2, TBCA, MTUS1, TAPBP, SLC25A36, PSMB5, TMEM41B, WDR82, SLC12A8, DENR, ZNF830, NLGN4Y, PHF21A, RPS3, USP12, DIP2A, SLC6A6, HSPG2, RBFOX2, ANKMY2, FBRSL1, GPATCH8, AIG1, SKI, AK2, SLC4A7, HMGXB3, TPM3, DGKI, PDIA5, TSPAN1, ZFTRAF1, PTPN3, COPG1, SH3PXD2A, CALCOCO2, EIF4E, PPP1CA, IRF2BP2, SPRY4, ANKRD30BL, TGOLN2, NCOA2, SERBP1, OLA1, CHMP5, LARP4B, SLC12A7, DDIT4, ARID2, RPL31, LRRC69, TCP1, ASIC1, TPX2, CCNT1, KIF5B, TINAGL1, PRKCE, PRPF8, KIAA0753, TLCD5, HGF, GRB10, RAB17, NPAS1, BAZ2A, TRIM33, RHOA, CCDC47, C1orf216, POMT1, SBNO2, SRSF9, CSK, LDAF1, TFAM, PLEKHB2, TBC1D4, CASK, CTDSPL, NUDT4, PRELID3B, MDM2, RPL29, POGLUT3, DOCK1, FAM171B, MARCKS, SEPTIN10, EXOC4, AXL, AGPAT3, ARID1A, ATP5F1B, SSU72, CTSZ, CALM3, MYL12B, PPP3CA, RPL10, FKBP4, OCLN, ADTRP, KDM1A, TNFRSF10A, RAB14, CAPN15, OAS3, MTMR12, UBE2H, SLC17A9, EXOC6B, EXOSC10, ZNF12, CAPRIN2, GEMIN4, PILRB, SIK1, SLC26A11, TM9SF4, MAPK8, ACTR1A, CCT8, NDUFS2, TLE3, PFN1, GAS2, SLC7A5, SHOC2, PREPL, RNF213, NAV2, SEMA7A, CDC42BPB, WDR43, SMG1, ABL1, SHANK1, ZDHHC18, FAR1, BNIP3L, DVL1, AGAP1, PHF10, WDR74, SERF2, AGR2, TMEM59, PARP12, SELENOT, ZNF780A, NLGN2, FUBP3, ANKRD52, SIPA1L1, PRKACA, ZMYND19, ABHD6, UBE2C, HIPK1, EVA1C, PDE12, TGFB2, OTUD4, XPO1, NAP1L1, DENND1A, PARD3, ARHGAP22, SIN3A, LDB1, CERS2, ARHGAP18, NOC2L, MYOF, PTPRF, SH3BP4, MEF2A, CPSF6, GRTP1, SP3, SLC44A1, RAB40B, DR1, BTBD1, NBPF10, ABCE1, ARGLU1, SGK1, KLF6, PTGR1, BRD4, EIF4A2, HDAC6, LIMS1, MDH1, MAP4, CBL, MYO10, CEMIP, RPS4X, TCF7L2, ATXN2L, RPRD1A, RREB1, CSNK1E, NUP210, HSP90AB1, RPLP1, CCND1, UQCRB, CLIC1, KANSL1, MGST3, FAU, VPS26A, PDP1, FAM120A, CHLSN, CAPN2, CDK12, TCF12, LRRFIP2, CTTN, AK5, PMAIP1, ARL8B, ARMH3, NEIL2, ZNF692, TWSG1, PRRC2A, VKORC1L1, CLCN3, GALNT15, YTHDF3, JAG1, SERGEF, ECHDC2, CHEK1, EIF2S1, TES, CHFR, ENC1, LIN7C, SLC25A43, SRSF4, FOXD1, RCOR1, MAX, WDR20, LNPEP, DCAF7, HMGCL, PTP4A2, PTBP3, VHL, RXRA, WDR1, MARCKSL1, FAT1, CUL1, VPS13C, HK2, CEP295, EGLN3, SMS, STAT3, IGF2R, MRPS27, AFDN, AACS, NOTCH1, NFIC, FOXP1, SREBF1, TPM4, SRF, SLC2A10, SUMO2, ARHGEF10L, LAP3, ZNF84, STK35, STAT2, ARF4, BTF3L4, TMPO, EIF4G1, RHOBTB3, SH3BP2, BUB3, CLSTN3, RABGGTB, BAX, PFDN2, APH1A, ANKRD11, BMP4, RPL34, YTHDF1, SPTBN1, RAPGEF2, GNAS, GLG1, HOXB3, MBOAT2, S100A14, CHMP1B, PNISR, REDIC1, ADAM10, DYRK1A, YBEY, IP6K2, SEC23A, ARHGAP12, NCOR2, UBA6, BBC3, ZNF385C, NAV3, CUX1, SLC35B4, LPCAT1, FAM120B, NECTIN4, SSR3, NCSTN, UBXN4, TBC1D13, KPNB1, PAFAH1B2, RAPGEFL1, DNAJB14, PSPC1, CDC25B, CSRNP1, GLS, GIGYF1, CCDC32, RAB8A, PSMA3, PAFAH1B1, MLYCD, RPL22, IFNGR2, RIPK1, ANKMY1, TMEM181, RYR2, YBX1, CANX, RPS2, SMAP2, PRRC2B, GFPT1, RRM2B, PRKCD, CRY1, S100A16, LYPD6B, MYADM, CCT3, SMIM8, TNFRSF21, TULP4, VTI1A, MKLN1, RPL11, ARMC9, SATB2, PDIA3, EIF4H, MANBA, PTCH2, KMT2E, SERP1, BMP1, FOXJ3, TNC, IFI6, ZEB1, PSMD5, EIF4G2, SFPQ, TRIB3, KLC3, EIF2AK1, RNASET2, WDSUB1, ELF1, LSM3, TMBIM6, PARN, LSM12, ITGA6, CACNB1, RBM8A, TMPRSS11E, CLDN4, PXN, ATG16L1, KHSRP, EVI5, SLC25A22, UBR5, SORCS1, EXPH5, PRNP, GOLGA2, NECAB3, CAMK1D, NDFIP1, ARHGAP21, PFKP, PHB2, ETFA, HNRNPH2, FNTA, ZNF740, XRCC5, SLC71A2, YAP1, ZDHHC15, EIF2S3, PARP14, HSPA8, ZNF302, DYNLL2, MFGE8, TMEM123, ZPBP, MICALL2, RPS19, EIF2S2, DTX3L, PTPN14, VMA21, ANP32A, PHLDA1, DAZAP1, DNMT3A, ATXN7, ADISSP, MACF1, ZNF691, CLIP1, NUDT19, HNRNPA3, MOB4, ATP6V0B, TNFRSF10B, HEXB, EWSR1, YAF2, KIAA1143, IPO8, BTG1, CDC50A, AGRN, TTC3, ANXA4, MEF2D, EFNA5, GSTCD, CCNL2, TRPC4AP, ACTN1, HOOK2, TBC1D8, MSI2, MSRB3, OXR1, PCNX1, TMED9, UBE2D3, NXN, CNNM2, ARPC4, WWC1, RBMS3, ASPH, PDZD8, PPFIBP1, GLB1, MAP3K4, AGK, CALM1, MLPH, CDC42, CTDSP1, ACAT1, C5orf24, LMBR1, PUS7, FAM53C, SPCS3, PSAT1, DDX21, AGPAT4, CSNK2A1, POLE2, TRIM25, ADNP, B4GALT5, XRN1, HMGN2, SETD5, SDHC, SYVN1, SLC3A2, RACK1, BHLHE40, ARHGEF2, ADAR, TMEM144, GREM1, EDEM1, DNMT1, ARPP19, ZFP36L1, AMMECR1L, DCAF12, STEAP1B, ARRDC5, IPO7, RBM39, TLN1, MOB3C, ANTXR2, RPL28, LDHA, CSTF3, ATF7IP, CPNE1, DPYSL2, SMURF2, RYK, TMEM222, EREG, CXXC5, PPP1R12A, PALM2AKAP2, CDKN1A, QSOX2, RPL18, ERC1, ACTN4, HPCAL1, SLBP, SRSF5, SH3BP5L, SNRPB, ZNF438, WDR4, CHRAC1, NOP10, GOSR2, MEX3D, ZNF140, TBX18, SRP9, MBP, SHMT2, GRB2, PRDX6, BSG, CUL4A, ZNF770, NFKB1, EIF4A1, ATP1B1, MET, CTDSPL2, IDH1, NAP1L4, CD81, KRT8, CYB5B, BRI3, PTCH1, OTUD5, CSNK1A1, PTK2, GSPT1, DMD, RSL1D1, MSMO1, SIPA1L3, ESRRG, KLF5, AKAP13, WDFY3, RNFT2, TPD52L2, ANKLE2, SLC25A37, RBPJ, BCL10, CDK8, IRF2, PSME3, COPA, GTF2IRD1, HSP90B1, ROCK2, DLG4, TOP2B, S100A6, FOXN2, TGFBRAP1, CA13, ATP6V1G1, RPS25, STAT1, VCL, MID1IP1, PRPF6, LPP, AFF4, PPFIA1, PLEC, UBE4A, FRMD6, ANP32E, APOL6, SLC38A1, CCN5, NOTCH2NLA, NTM, KLF16, OR51I2, CNN2, RUVBL2, ZGPAT, CDC42BPA, SMIM3, WDR36, RTN4, EHF, SLC25A13, MARCHF7, C2CD2, IER2, EEF1D, RALY, OTULIN, PTGES3, ESYT2, SPRED2, GLUD1, AXIN1, CHRM2, RPL19, CHMP4B, PSMD13, GRAMD1A, BLCAP, RASAL2, SRRM2, VPS53, MCOLN2, XRCC6, DUSP5, ZNF521, RPL30, CRKL, CTIF, MLEC, NUP160, NRF1, RNF145, NUP98, EGR3, FXR1, ARB2A, ADIPOR2, PHYKPL, RALGAPB, WNK1, UQCRFS1, PPA2, RPL17, QSER1, JMJD1C, POMK, CNBP, SOX9, KRT18, GOLGA4, CCDC50, MIER1, SPRED1, SGPL1, CAPNS1, NRDE2, SNRPF, SRPK1, AASDHPPT, UBXN2B, FLNB, PTPN11, TVP23B, UBE2J2, SLC25A44, NBPF26, TEAD1, PTPRN2, FBXW11, PLSCR1, ARCN1, RCC2, MT1X, RAPGEF1, SMU1, NADSYN1, ABHD4, CARHSP1, GRK3, IL11, RCOR3, AHSA1, WHRN, NUP50, ZFR, HNRNPUL1, PDIA4, EXT1, TPCN1, LARP4, MGAT1, PPP1R14B, CMIP, ARF6, COX7A2L, SRBD1, H3-3B, PBX3, ZNF605, UFM1, CFL1, CTBP2, GAPDH, GPC3, NXPE1, TFDP1, CHMP7, ACIN1, OSBPL8, GHITM, RARA, STC1, FLNA, USP22, SLC26A3, YIPF2, GOLGA7B, NOP16, SMAD3, ZNF516, LASP1, MAP3K15, RAB11FIP1, CUL5, PPP1CC, ARHGAP32, CLIC4, EIF3E, RTF1, TENM3, KAT6A, SLC6A8, WRNIP1, MANF, RPS23, METTL8, ASAH2B, SARS1, LZTS2, ITPRID2, TSLIG1, PTPN1, MED1, CORO1C, MDM4, TNRC6B, NCS1, PLEKHN1, PKP4, PKM, TSPYL1, RPE, AKAP11, DSTN, ERH, PANK3, UBAC2, PRDM8, SFSWAP, RSF1, SPTSSA, ALDH1B1, MAP3K21, MAN2A1, LRRC8D, VRK3, HNRNPA1, MLLT10, RUNX2, CEP170B, YWHAE, DOCK9, RAD21, GUK1, HSF1, ELOF1, TOX2, MORF4L1, RPS6KB1, HYOU1, HSP90AA1, PSAP, CELF1, SDC4, UBE2W, GABARAPL1, UAP1, TNIK, DDR1, ANXA2, OPHN1, WAC, DSCAM, RASSF8, MYL6, CGAS, RELT, PIP5K1A, RPL10A, SIGIRR, NUFIP2, RUNX1, TARDBP, SAT1, STOML2, MBNL3, NDFIP2, HSD17B12, NEO1, NT5E, SUZ12, ACTG1, GSE1, SLC7A1, HMGN1, RPS12, HNRNPK, PPARD, BRD9, ARHGAP5, SRC, RBM25, SDE2, SNPH, ALDH9A1, SH3D19, PLA2R1, PRR14L, AZIN1, ABHD2, API5, LARP1, PRSS22, CTBP1, SEC16A, NACC1, USP32, MYH9, ITM2C, NCBP2, DUSP22, BACH1, SRPK2, DYM, TOR4A, RPS13, CCDC117, ASH1L, MLLT6, MAPK14, PCF11, TRIO, KLF10, PAK2, FURIN, GPALPP1, GLOD4, ANXA7, GNAL, JRK, CBX6, RASSF1, CDCP1, SYNE1, ZMAT2, FOXP4, FOXO3, TRAPPC9, ZYX, SEPTIN9, GRIPAP1, HNRNPF, SMARCA5, NUMA1, SEC24A, SRSF3, RBM3, HIF1A, RAB6A, NHERF2, CD164, PROS1, DIP2C, LSR, PABPN1, BRD1, LSG1, CLK3, VDAC1, ACTB, RBM12B, DUSP6, TAGLN2, HNRNPU, LYN, TP53, SLC25A4, USP34, CRIM1, DERL1, NRXN1, SNW1, NPEPPS, MAFK, LMNA, RPL38, DHCR24, HP1BP3, SINHCAF, CDH1, KDELR1, STYX, HNRNPM, ATP2A2, SEM1, PRDX2, SLC38A2, CBFB, GTF3C3, HSD17B4, IK, CDC37L1, CNOT9, STX16, TBL1XR1, KCNG3, OSER1, DLD, SF3B3, TLK1, ZNF518A, SPG21, SPATS2, RPL23, MAPK8IP3, CRLF3, DNAJA2, UHMK1, RBFOX1, CDC37, PAK6, RPS20, GPRC5A, GGA2, MRRF, MORF4L2, PTAR1, MTAP, ADARB2, SAMD8, NOP56, CTSB, SMAD2, FRMD4B, HNRNPC, GTF2A1, VASP, RPS29, FAM180B, SMYD3, ATAD1, NUCLEOLIN, EFL1, MAPKAPK2, HOXB7, GOLM1, PFKM, CTSL, ATF4, BIRC6, MKNK1, TGFBR3, RAB2A, FOXN3, INVS, PCCA, CCDC57, SPIN1, SYNGAP1, ABCC1, SCYL2, MYO5B, CCN1, B4GALT6, PHACTR1, ESRP1, SUSD6, ABCA8, ZNRF1, LRBA, EMC2, TJP1, BRD2, RERE, TUBB, CFAP97, KCNQ1, INSIG1, GTPBP2, RGMB, CDC27, SELENOI, SCARF1, RNPS1, LENG8, GRIP1, CTDSP2, SCD, SSR1, LIMA1, NOL11, STX3, ZNF703, MAT2A, RABGAP1L, ARPC4-TTLL3, SF1, ACAP2, TAFA1, RPL37A, AK7, RPL3, PRDX1, NHLRC3, STAU1, KCNJ3, DDX6, EFR3A, PIKFYVE, XIAP, KNDC1, STARD7, CCT7, FOXK1, RAB11A, SP1, TXNRD1, HSPA4, PTMA, ANKRD50, NOTCH2, JPT1, SLC1A5, RBBP4, LBR, YWHAB, ZMYND8, WDR33, SEC61A1, HAPSTR1, ABCG1, PCDH9, ITCH, DIDO1, GNG12, UGT8, SCAMP1, NPAS3, CDK2AP1, RPL6, NHSL3, LMNB1, ATP13A3, ARRDC1, GLRX3, MTDH, ALKBH5, GART, LAMB3, HIVEP2, CCDC150, SMIM15, CAP1, ARLN, HMGA2, PDE1A, SREBF2, GRAMD4, PCMTD2, TRA2A, PSMD2, ARHGEF7, OSBPL10, YY1, GOLM2, ZNF33B, TRAF7, RPL41, DPY19L1, MT2A, SMAD7, POLR1B, EPHA2, CMTM4, IMPA1, NONO, TASOR2, STK24, STAMBPL1, CREB3L2, AEBP2, BAG6, CSNK2A2, CISD2, GBF1, ANXA5, NLGN3, ATL2, MCL1, SLC39A9, SNRPE, TAOK1, RAB1B, SON, DICER1, DIAPH1, EIF4B, PALD1, TAX1BP1, EEF1A1, ERBB2, GOLPH3, TBX3, MIDEAS, RPS18, LMNB2, SAR1A, ATP9A, WEE1, CLPTM1L, EFNB2, UQCC1, PIP4K2A, PUM2, HSPD1, EHMT1, FMNL2, MGAT5, CTNNB1, NCAPD2, HNRNPA2B1, RICTOR, RPL36, ELL, NWD1, ABHD17C, DDX42, EIF1, ADCY3, ADARB1, UBAP2L, SSH2, SLC25A5, ZNF462, DNAJA1, WWOX, LRP5, KPNA6, MARCHF6, PPP6R3, CAMSAP1, RNF121, GNAI1, HUWE1, RO60, GANAB, MELK, RPL27A, RPL32, NT5C2, ATM, NIBAN2, TMED10, TM4SF1, RAB10, HDAC9, FOXA1, RBM23, NXNL2, AHNAK, DYNC2I1, NBPF19, TOP1, NHLRC2, THRAP3, G2E3, HSPH1, SERPINE1, LPCAT2, SYTL2, DLC1, TMED2, TSC1, GSTO1, ZNF33A, PRKCI, FTL, GNB1, U2AF2, RPS11, RPTOR, CHCHD3, BST2, HOXA3, PDXK, IVNS1ABP, RCC1, YME1L1, MPV17, QRICH2, SERINC5, SYNCRIP, STRN, SUN2, RPS24, RNF149, AP2A1, MIMS1, JRKL, RDX, IL11RA, MRPS16, ASS1, NUP153, PTS, CEP112, NPM1, QNG1, CNST, TCF20, WDR26, TMEM117, SEPTIN2, SAMD12, TNFAIP8, CRTC1, ELK3, MAP3K7, SLC39A14, SLF2, CDK9, TXN, NUMBL, ECT2, RPL35A, SDCBP, SLC38A5, D2HGDH, TMEM63C, LRCH3, SLC45A4, NOAZFP, ERLEC1, PLEKHG3, NACC2, TMEM63A, ERCC1, ABRACL, TGFBR2, RPL37, MT1E, CD9, TUBA1C, HIC2, NASP, ELK4, ERO1A, RPS16, IER3, ERRFI1, MYSM1, GSN, ARMC10, AKT2, FKBP10, GSK3B, HNRNPL, GABBR2, HIF1AN, ZNF706, SPTLC2, RPLP0, SUPT3H, PUM1, SNAP23, NCBP3, CALU, ZFAND5, PTTG1IP, HMGB1, SLC12A4, EYS, PARD6B, SHROOM2, TNS4, CCNY, NSD2, ILRUN, RAD23B, C11orf58, RPS14, WASL, TSN, IGSF9B, HMGB2, EIF5A, OPA1, ZRANB2, HDHD5, RPS8, ETV5, TPM1, SUMO1, RPS6, NUTF2, PERP, DECR1, BCL9L, ETS2, ZCWPW2, TEX264, SACK1H, PPP2CB, MCF2L, BAZ1B, STRN3, CELA2A, BRWD1, SRRM1, CNOT12, PGPEP1, STAT5B, SLC50A1, PIP5K1C, ASTN2, SCCPDH, TAOK2, ERGIC1, ATP6V0D1, SLC16A1, HNRNPAB, TGIF1, SLC37A1, USP33, DNAJC5, ETS1, AARS1, ZDHHC9, OGA, YIPF4, GPSM1, YWHAZ, ARF5, SZRD1, RPL8, DKC1, TRIM8, TUBB4B, UGDH, SURF4, NFAT5, NSUN2, RPL13, DDX5, STAG2, TMED5, DNAJB6, HDAC7, NUP188, STIP1, MED28, FYTTD1, HMGCR, PACSIN2, UBE2A, HNRNPR, BCOR, GIT2, NHS, RPLP2, OSBPL2, ADK, ACSL4, ZDHHC5, POM121C, CLTC, OAT, CDKN1B, PTK6, EPS15L1, IFT27, SCAF11, PHC3, LEMD3, GPX4, FASN, UBQLN1, MRPL34, DYNC1H1, IRF3, ARF1, FGFR1, RPL13A, RPL17-C18orf32, RGS10, FPGS, PABPC1, C1orf159, CNOT6L, ATP6V1B2, FUS, EMC7, KDSR, ZP2, RPL23A, TSPAN4, HNRNPH1, TNFRSF12A, NDEL1, SPIDR, PGRMC2, OGT, BAD, RPSA, RNF38, RPS9, ACSBG2, VPS4B, PKN2, PATL1, TMSB10, ZBTB34, KPNA4, PBRM1, PTBP1, ASPNAT, GTF2F2, RPS21, CAPZA2, FAM168A, TRIM4, SLC39A7, SLC2A1, FAM107B, UNC5B, CLASP1, ST7, ATP11B, NDST1, CTNNA1, UTP20, CBX5, SLC6A16, CBLB, SERINC3, YWHAQ, EFNA1, AAGAB, TXLNG, SERINC2, TUFM, BRF1, KLF3, RAP1B, VAV2, MMP26, CASC3, CLSTN1, ISL2, TCF3, ERBIN, SDF4, ARHGEF16, PIN4, ZNFX1, SET, RB1, RASSF3, VEGFA, RPS27A, PRRC2C, DGLUCY, MTPN, IGF2BP2, FOSL2, NCOA3, PODXL, ATG4B, LAMP2, LRPAP1, SEC14L5, HNRNPD, RAD54L2, SLC22A16, AHR, ITGB1, ACTR2, POR, RPS7

Column: Table2.xlsx-DLD1-Interactome-Transcriptome--Igf2bp1_controlled_and_Wnt_regulated_genes_in_CRC_cells
Caption: Click here for additional data file
Genes (176): SLC7A2, DGCR8, TGFBI, ABCB1, AKAP12, SPDL1, MRE11, ARFGEF3, NMU, MYBL1, STK39, SPICE1, GNAL, FAM111B, CLSPN, TTLL7, STXBP6, CCDC80, SYNE2, PON2, LYAR, HELLS, PARM1, WFS1, UGT8, TFRC, ATAD5, CEP78, SIPA1L2, NDC80, RFC3, CDS1, KCNS3, PIF1, LRR1, HABP4, KIF15, KIF2C, FANCI, FUT2, CCDC150, SACS, TMEM52B, KPNB1, SKAP1, HSP90AA1, NR2C2AP, NCAPG, GEMIN4, IL17RD, XRCC2, NKD1, CIP2A, NRXN3, H1-5, FKBP14, GARNL3, FAM216A, GOLIM4, POLQ, C6orf141, CTPS2, WASHC3, SRGAP2, NDUFAF2, HES6, WASHC2A, TRAF5, DNAJC2, MGAT5, NPM3, TUBA1B, IRX3, ARMC1, DROSHA, PTMA, DDX11, GPD2, CBR4, RAB3B, TOP2A, VRK1, ITGB5, MDN1, SKP2, ZDHHC3, ILDR2, REP15, UTP20, PCDHGA10, TFB1M, MLEC, TRABD2A, MCM3, MPP1, LRATD1, SQLE, TTC4, SEMA5A, KNOP1, SEMA3C, TMEM109, CDC25A, TTL, SGO2, MUC13, NOL10, HMGCS1, TSPAN5, GALNT6, ADAM23, EMC4, CRISPLD2, FANCC, TMC5, KCNV1, LPAR1, POF1B, FANCA, ZNF33A, MIS18BP1, AURKA, SNCAIP, SGMS1, ZNF169, NEBL, ACTRT3, SLC7A8, NOM1, CENPF, RASGRF2, FANCB, CIT, RAD51AP1, PIM2, HSPD1, TCOF1, RGL1, QRSL1, ANO7, DDX10, TIMM21, FUT4, GDF11, DENND4C, SLC16A1, PSMC1, SLC16A10, ACSS2, DPY19L1, NUP43, CXCL3, EBP, MKI67, PPP2R2C, BAHCC1, TSPAN8, PGM2L1, PRR9, GCC2, LAMB1, SMC6, ATP11C, RNFT2, GCNT3, FGFR3, GPAT4, BRCA2, MIMS1, MET, OAF, CKAP2L, HOXB6, SAMD3, RPF2, DCAF4L1

Column: Table2.xlsx-DLD1-Interactome-Transcriptome--Overlap_between_colum_A_and_B
Caption: Click here for additional data file
Genes (17): CCDC150, DPY19L1, RNFT2, GNAL, MGAT5, GEMIN4, MET, MLEC, UGT8, KPNB1, ZNF33A, HSP90AA1, HSPD1, SLC16A1, MIMS1, PTMA, UTP20

Column: Table1.xlsx-Sheet1-Unnamed_2
Caption: Click here for additional data file
Genes (46): PARM1, NKD1, UGT8, FKBP14, TSPAN5, CENPF, TTLL7, MGAT5, GALNT6, GPD2, HES6, ZNF33A, TRABD2A, SEMA5A, HOXB6, REP15, LAMB1, ILDR2, IL17RD, PGM2L1, TSPAN8, WASHC3, NEBL, STXBP6, KCNV1, CXCL3, ABCB1, MPP1, GOLIM4, VRK1, SIPA1L2, FANCC, TRAF5, HELLS, TMC5, WFS1, OAF, RNFT2, PON2, LPAR1, LRATD1, POF1B, SEMA3C, TFB1M, FUT4, POLQ

Column: Table6.xlsx-Sheet1-Transcription_factor
Caption: Click here for additional data file
Genes (1628): SCMH1, ZBTB1, PRDM4, ZXDB, ZNF208, HOXA4, ZNF225, HES7, ASCL5, ARID5A, ZNF563, ZNF420, ZNF555, GATA3, FOXI2, TPRX1, ZNF136, POU3F2, CREB1, ZNF776, NR3C2, TFAP2D, THAP3, SPEN, ZNF772, HIVEP3, ZNF75D, CENPB, SCML4, ZMAT4, ELF5, PHF21A, ZBTB12, ZNF485, POU3F1, PAX6, ZNF280D, HES5, HNF4G, ZBTB9, ZIC2, ZNF383, ZFP91, SPZ1, TFDP2, ZNF140, HOXB5, TFAP2C, DMRT2, CUX1, IRF5, ANKZF1, JAZF1, ZNF735, ZNF81, ZNF582, ZNF33A, HHEX, ZNF732, SALL2, ZHX1, MYPOP, ZBTB49, ZNF442, HELT, ZBED5, ZNF358, HES1, BNC1, ZNF41, ZNF70, MTERF4, MKX, IRF8, NFIX, ZNF550, ZNF675, FOXO6, POU2F1, MAFK, ZNF90, ZSCAN2, DMRTA2, ZNF154, ZNF692, RUNX3, NFATC3, ZNF253, ESRRA, HEY2, ZSCAN23, STAT2, ZNF547, UBP1, ZBTB4, ZNF157, ZNF385D, HOXD8, HMGA2, RORC, PEG3, OVOL3, ZNF665, MYOD1, SIX5, ZNF44, ZNF583, ZIC4, TEAD4, ZNF799, ZNF683, ZNF410, TCF12, PURG, ZNF668, ONECUT2, ZNF568, LCORL, ATF6, ZNF574, SP1, DUX3, SON, SNAI2, CREBZF, ZNF532, BSX, POU1F1, NR2E3, ZNF578, DR1, ATF7, E2F1, L3MBTL3, EBF1, ZNF624, ZNF771, RFX5, ZNF684, DMRTB1, NEUROG2, ZNF587B, PITX3, ZNF319, ZNF335, MEIS1, HMGA1, ZNF266, SMAD4, BPTF, TAL2, ZFP69, ZNF679, ZNF865, ZNF488, SP6, MTERF1, ZNF114, ZBED11, ZNF571, UNCX, SNAI1, ZBTB35, ZNF213, ZNF546, YBX1, ZBED6, RBPJ, ZNF195, ZNF608, ARNT2, TSHZ1, TBX19, ZBTB32, FOXD4L1, CDC5L, MXD4, ZNF543, POU2AF1, MEOX1, SOX10, ISL1, E4F1, ZNF697, ZFPM1, ZNF577, ZNF880, FOXB1, TFAP2A, ZNF280B, ZNF222, THAP5, ZNF26, TBX21, SP110, HOXA10, ZNF584, MECP2, ZNF664, MAFB, ZNF14, ZNF354B, DRGX, ZNF69, ZNF790, CREB3L2, SOX3, ZNF260, ZBTB44, ZNF311, NKX2-4, TCF3, ZNF606, GPBP1, PRDM6, ZNF460, FIGLA, ZNF19, ZFP42, ZSCAN21, LIN28A, THAP1, ZNF830, ZNF75A, TIGD5, ZNF792, TSC22D1, ZNF493, NEUROG3, ZNF784, KLF2, ZNF436, TGIF2LX, TBX1, HLF, DNTTIP1, TBPL2, ZNF765, ZNF333, ZNF677, FOXA1, KLF1, ZNF430, ZNF83, ZNF610, MAF, ZNF248, FOXJ1, SOX14, ZNF630, THAP2, ONECUT3, SP8, HOXA1, ZFP2, ZNF77, AR, ZNF215, NEUROG1, ZNF703, SOX12, HOXB4, LHX9, DMRT3, ZNF385C, FOXN1, FOXL1, CREB3L4, DMRTA1, ZNF205, RHOXF2B, NFATC1, PHOX2B, ZNF672, ZNF626, ZBTB39, NFE2, VSX2, ZNF292, SOX18, MYCL, HOXA2, ZNF572, THAP10, SMAD5, JUND, TLX2, TERF2, MESP2, ZNF646, ZNF432, ZBTB42, E2F2, BHLHE22, ZNF491, GTF2I, TRAFD1, HOXA7, GRHL3, ATOH1, IRX5, ANHX, ZNF329, ZNF202, RFX1, NKX6-2, CEBPE, ZNF32, PURB, SNAPC5, CREB3L3, TCF15, MTF1, CDX2, ZNF200, ZNF567, ZNF438, FOXD1, AEBP2, ZNF721, HOXC8, HOXB3, ZNF25, ZFHX4, TCF7L1, E2F3, ZNF112, ZNF791, ZIM2, HMG20B, ZNF431, ZNF705A, MEF2C, ISX, TP53, ZNF281, NCOA3, PPARG, PRDM13, GTF2IRD1, FOXP2, MTERF3, ZFAT, ZNF787, PURA, ZNF813, NRF1, MYF6, HOXD9, PPARA, ZNF217, VAX2, TFEC, NR1H3, ESR1, FLYWCH1, TBX5, MAFA, RXRB, IRX1, ZNF607, OVOL1, ATF5, ZFP90, TBR1, ZNF175, NKX2-1, ZNF544, NEUROD6, FOXF2, ZNF43, ZBTB22, NANOGP8, ZNF417, IRF9, PAX2, NFE2L1, THRB, ZNF334, HSF2, MZF1, ZNF519, TGIF1, SOX13, ZNF182, GLIS3, SETBP1, ZNF286A, ZNF148, ZNF391, KLF3, ELF1, ARID2, ZNF273, E2F4, HIC2, NANOG, TERF1, NFE2L2, ZNF121, NFYC, SOX2, SOX11, ZNF586, ZNF214, ZNF169, ZNF284, MYRF, HESX1, KAT7, ZBTB26, ZNF79, ZNF525, SREBF1, HINFP, ZNF23, CARF, SP7, ZNF704, ZNF211, CC2D1A, ZNF326, NR1D2, MAFG, MBD3, HOXD11, ZNF512B, GSX2, TBP, GTF2IRD2, MYC, ZFP28, HOXB2, ZKSCAN8, PPARD, ZNF620, ZSCAN18, ZNF160, GCM2, BARHL1, ZNF565, ZNF416, WIZ, CHCHD3, HIVEP2, ZBTB7B, ZFP41, SP100, ZNF229, ZNF354C, ZBTB24, ZNF343, POU5F1B, ZNF362, GATA1, HSFY2, ZNF763, ZNF398, GLIS2, NR3C1, GRHL1, ZC3H8, ZBED1, RFX6, SMAD9, OSR1, ZNF28, ZBTB18, ZEB1, CASZ1, ARGFX, ZNF100, RELB, ZNF99, PRDM9, ZNF814, ZNF365, ZBTB47, SALL3, ZSCAN1, STAT3, FOXN4, ZNF483, ZNF774, ZBTB33, RUNX2, ZNF750, NKX1-1, ZNF397, SP5, DLX3, LHX1, FOXH1, BATF2, ZNF251, ZNF395, NEUROD2, GMEB2, ZHX3, MSX2, SIX1, RBCK1, ZNF713, SP140L, ZNF569, RHOXF2, MYF5, ZBTB46, ZNF662, ELF4, CEBPG, PRMT3, ZBTB10, ZNF263, ZNF709, CEBPA, BHLHA15, ZNF223, ZFP64, ARX, PAX7, NKX3-2, ZIC5, ASCL4, ZMAT1, ZNF658, ZNF559, FOXJ3, NR0B1, ZBED2, BCL11A, ZNF653, ZNF337, ZNF726, ZNF322, EN2, IKZF1, TERB1, ZNF783, ZNF566, ZNF143, HSF1, LHX4, ZNF846, EGR4, GSC, TIGD7, LEF1, NR4A1, LTF, TCF7, PITX2, ZNF804B, MTF2, NFATC2, ZNF835, FOSL1, ZSCAN30, ZNF605, PAX5, NKX2-2, FOXA2, ZNF71, ZNF467, BATF3, ZNF221, ZXDC, PRR12, ZNF561, SALL1, ETV1, HIVEP1, PITX1, NKX3-1, ZNF66, ZNF576, GATAD2B, DEAF1, TBXT, DNMT1, ZNF808, ZNF529, MESP1, DMRT1, ZNF16, ZNF518A, TFEB, ZNF443, E2F7, SETDB1, GCM1, AKNA, SPIB, MXD3, ZNF227, POU5F2, FOXD4L3, MEOX2, ZNF461, DMTF1, STAT6, KLF6, ZFP62, ZNF827, EPAS1, ZNF687, IKZF2, ZNF524, CTCFL, ZNF517, CXXC1, NPAS1, EGR2, RARG, ZNF146, ZNF764, ZNF852, ETV7, NKX6-3, ZNF688, PHOX2A, L3MBTL4, SOX21, ZNF219, ETV6, PROX2, HAND1, ZNF778, ZNF22, HIC1, TCF20, ZNF232, SP4, ZNF17, CAMTA2, TCF24, ZNF609, ZNF497, ZNF3, ZNF829, HOXB7, TFAP2E, ZNF718, HSFX1, CEBPB, ZNF84, BAZ2A, ESRRB, ZFX, CEBPZ, PHF20, SP140, ATOH7, OLIG1, DLX5, MECOM, ZNF280C, MLXIPL, IKZF4, ZNF671, IRX3, USF1, HOXD4, MTERF2, CAMTA1, ZNF511, ZNF45, TBX22, FOXO3, ZNF324, KLF14, HOXD3, TWIST2, RAG1, PBX3, THAP6, OSR2, HBP1, SETDB2, ZFHX3, PAX8, AKAP8, ZNF93, VDR, ESX1, MSGN1, VSX1, NFAT5, ZNF512, CSRNP1, ZBTB11, BNC2, ZNF418, ZNF595, LCOR, KLF10, TGIF2LY, LIN28B, FOXN2, MIXL1, ZSCAN22, ATOH8, PLAG1, ZNF680, PBX2, GFI1B, REPIN1, THAP9, JDP2, ZNF747, GLI3, NKX1-2, OVOL2, CXXC4, GBX2, CGGBP1, HMX3, ZNF730, ZNF239, USF3, RBSN, ZNF879, HAND2, ZNF696, TCF7L2, ZNF500, ARHGAP35, ZNF502, OTX2, JUNB, LHX5, ZNF629, ZNF580, ZBTB34, ZNF585B, YBX3, SP3, STAT5A, FOXC1, NFKB1, TP73, SOX6, MLXIP, ZFTA, ZSCAN10, ZNF639, FOXM1, LYL1, HOXB8, GTF2B, ZNF625, HMX2, FOXR2, RBAK, ZNF728, THYN1, CEBPD, SP2, NFATC4, ZNF510, NHLH1, TEAD2, LEUTX, NR2C2, ELK4, ZNF451, ZNF761, SATB1, ZNF853, MYB, ZBTB8A, LBX1, GATA6, DLX1, ZNF655, ZNF124, FOXK2, SOX9, ZNF800, ZBTB16, FOXI3, ZNF740, ZNF24, NR5A1, DPRX, ZNF331, ZNF282, DBP, ALX3, ASH1L, NFX1, ZNF558, ZNF473, FOXA3, ZNF528, ZSCAN5C, RORA, ZNF789, EMX2, PAX9, ZBTB25, ALX4, ZKSCAN7, MEIS2, RXRG, HOXC12, ZNF445, DBX2, PTF1A, KDM2B, TIGD3, RARB, GPBP1L1, ZNF669, ZNF354A, ZNF599, ZNF117, EEA1, HOXA11, FEV, HOMEZ, CPXCR1, TBPL1, ZNF660, ZNF552, ZNF107, NFIB, TSHZ3, ZNF320, OTX1, HOXB9, PGR, GATA4, CDX1, SNAPC2, OLIG2, MYNN, ETS1, ZNF275, POU3F4, GLIS1, ERG, FOXK1, ZNF212, ZUP1, ZNF48, ZNF628, TBX2, ZNF707, NKX2-3, ELK3, ZNF484, ZNF34, ZNF596, ZNF850, ZNF613, ZIK1, TSHZ2, RAX2, CXXC5, MYT1, KLF4, ZNF433, ARID3B, ZIC3, HLX, OTP, ZIC1, STAT1, NME2, SHOX, ZNF749, ZNF682, ZGPAT, RFX2, SOX5, ZNF619, PBX4, ZNF345, ZNF831, ETV2, ZNF101, HNF1B, BACH2, NPAS4, ZNF264, ELF2, ZBTB7A, ZNF594, REXO4, ZNF615, ZNF35, HES2, ZFY, BORCS8-MEF2B, ZNF503, YY2, ZNF474, NFIL3, ZNF428, HSF5, ZFP1, SAFB2, POU4F1, ZNF177, ZNF366, LHX6, MGA, RFX7, NR6A1, NR1I2, KLF7, GATA5, TBX3, LIN54, ZNF681, POU6F1, INSM2, PRRX1, ZNF8, DLX4, CENPS, DUX1, ZNF641, JRK, LMX1B, ZNF324B, ZNF845, SKI, PIN1, CLOCK, ZFP69B, ZNF18, LHX3, HOXC11, PRDM1, SKOR1, ZNF280A, NKX2-5, ZNF236, ZNF514, NOTO, MAZ, ASCL1, GZF1, FOXF1, NR2C1, POU2F3, ZNF316, NFE2L3, XBP1, ZBTB40, JRKL, ZNF649, ZNF689, MSANTD3, ZSCAN5B, AIRE, ZBTB41, KMT2B, FOXO1, ZNF549, THRA, BRF2, ZNF487, POU4F2, CBX2, ELK1, ZSCAN4, ZNF277, TTF1, REL, ZNF439, POU3F3, GSC2, ZNF621, KDM5B, INSM1, ZNF234, MBD1, NR1D1, SHOX2, FOXD2, SOX4, ZNF408, CDX4, KLF12, ZNF556, ZNF74, GATA2, ZNF12, ZNF695, ZSCAN16, KLF9, ZNF618, ZNF782, ZNF492, LBX2, NACC2, ZNF98, L3MBTL1, TMF1, AHCTF1, EHF, ZSCAN26, HOXC13, ZNF526, USF2, FOXP1, NR1H2, ZNF773, HNF4A, FOXL2, ZNF716, ZNF557, ZNF579, PRDM10, ZNF471, CHAMP1, SNAPC4, ZNF135, ZNF268, TIGD6, ZNF407, VEZF1, SRY, ZNF184, POU4F3, ZNF496, NPAS3, KLF11, TP63, NR5A2, ZZZ3, GRHL2, EVX2, SOX15, TET1, TFAP2B, BHLHE40, ZNF701, ZNF180, BAZ2B, ZNF780A, PAX1, ARID3A, ZNF37A, ZBTB8B, PAX3, ZKSCAN5, ZNF91, RLF, DDIT3, RORB, ZNF441, SCRT2, ZNF317, FOXD4, PRDM16, CRX, BHLHE41, ZNF785, TFCP2L1, HOXD12, IKZF5, ZBED3, FOXB2, PRDM8, ZNF841, DACH1, KMT2A, GFI1, IRF7, ZNF805, RHOXF1, ZNF506, NHLH2, BATF, SMYD3, RXRA, ZBTB20, ZNF419, ZNF611, DMRTC2, HNF1A, CENPA, PRDM2, ZNF350, CTCF, PCGF2, CCDC17, CPEB1, MYBL1, ZSCAN31, SPIC, ZBTB38, GLI2, TCF4, HMBOX1, ZKSCAN1, HOXA9, PLSCR1, SRCAP, ATF4, ZNF426, ZNF710, PRRX2, GMEB1, MXD1, ZNF554, POGK, AHR, ZNF780B, ZFHX2, ZNF644, MAX, ZNF592, RFX4, ZBTB3, ZNF768, TBX20, FIZ1, ZNF347, ZNF394, ZNF480, DUX4, ETV3, ZNF283, ADNP2, PRDM14, ZNF793, ZNF804A, AEBP1, BMAL2, ZNF530, HOXC4, NFYA, ZNF652, ZNF207, FOS, MYOG, POU5F1, SOX8, ASCL3, ZNF891, ZSCAN29, ZNF676, ZBTB5, PAX4, CREB5, TBX6, ARNT, ZNF705D, PRDM12, YBX2, ZNF623, MSANTD1, ZNF138, ETV3L, PROP1, ZNF302, HIF1A, ZNF614, CREBL2, SRF, FLI1, NEUROD1, REST, CCDC169-SOHLH2, ZNF878, GSX1, ZNF501, THAP11, SOX17, ZNF627, ZNF562, ZNF816, ZNF600, PREB, TBX18, BHLHE23, SOX1, KIN, KLF16, BHLHA9, FOXO4, ZNF57, ZNF446, ZNF189, PRDM15, ESRRG, FOXQ1, SMAD3, STAT5B, FOXD4L6, ZNF92, ZBED4, ZBTB2, SPDEF, HDX, FOSB, ZFP82, ZNF2, HOXD13, RARA, FOSL2, POU6F2, CREB3, ZNF276, PKNOX1, ZBTB48, ZNF616, ZNF224, EOMES, FOXC2, EGR1, ZNF440, GBX1, ZNF705G, PDX1, HES3, ZNF132, ATMIN, PLAGL2, ZNF766, ZNF235, TWIST1, ZNF30, ZNF729, POU2F2, SIX4, ZNF700, TIGD2, MAFF, ESR2, IRF3, TFAP4, ZNF469, NFIA, IRX2, DACH2, NPAS2, NR1I3, IRF2, ZNF541, ATF2, XPA, PA2G4, EBF3, ZNF513, DZIP1, ZNF250, ZNF254, ZNF385B, HOXC5, FEZF2, ZIM3, MYBL2, ZNF274, ZNF570, NFIC, LMX1A, ZFPM2, E2F8, TBX4, FOXP3, ST18, ZXDA, ZFP14, MYT1L, ZBTB21, TFDP3, ZNF296, GATAD2A, ZNF560, SCRT1, ZNF564, ZKSCAN2, CSRNP2, EBF2, KLF17, TIGD1, MEF2A, GLYR1, ZNF462, SPI1, IRF1, ZNF7, STAT4, HEY1, FOXP4, MBD4, KLF5, MYCN, ZNF770, NFKB2, TLX3, ZNF384, THAP12, E2F5, NFYB, SOHLH2, ZNF197, ZNF706, ZNF777, HOXC10, ZGLP1, OLIG3, SOX7, MSC, SP9, ZNF444, KLF15, ZNF786, ZNF691, HES6, ZBTB7C, ZSCAN5A, FOXS1, GABPA, TCF23, MYRFL, MBNL2, LHX8, ZNF226, HOXD10, ZNF575, IRX4, ZNF367, PCGF6, ZNF585A, HMGN3, HOXB6, HSFX2, SREBF2, E2F6, NKX6-1, ZNF470, DPF3, FOXD3, MBD6, ZBTB17, IRF4, ZNF382, ZNF548, ZNF174, MBD2, MSX1, ZNF304, ZBTB6, BCL6, ZNF454, NR2F1, NR2E1, SIX6, GTF3A, SIX2, KCMF1, ZNF10, ZNF141, ZFP37, PKNOX2, ZNF267, DLX2, DLX6, BBX, TEAD3, NCOA1, BARX2, FERD3L, EMX1, ZNF518B, WT1, SKOR2, RREB1, TET2, MXI1, KDM2A, ZNF134, ZNF346, ZNF717, SNAI3, ZNF181, NKX2-8, ZNF527, ZKSCAN4, ZNF287, HMX1, ZNF746, MLX, ZKSCAN3, SCX, PBX1, HOXA3, ZNF385A, ASCL2, ADNP, NANOGNB, TFCP2, ZNF85, HOXA5, AHDC1, ZSCAN9, ZNF425, DUXA, DBX1, ATF3, MNX1, ZBTB14, TBX10, FAM170A, TRPS1, ZBTB45, ERF, ZNF836, ZNF540, ZHX2, KLF8, ZNF737, HSFY1, ZNF844, ZNF257, ZNF875, ZNF80, ZNF155, ETV4, SOX30, HOXA13, ZNF429, MSANTD4, IRF6, EBF4, THAP8, ZNF404, BARHL2, RUNX1, BMAL1, ATF6B, SEBOX, NR1H4, TCFL5, ZNF536, SCAND3, GLI4, HOXA6, ZNF133, SLC2A4RG, TLX1, ARID5B, CREM, EVX1, AKAP8L, TCF21, GLMP, ZNF414, NR2F6, ISL2, FOXE1, PLAGL1, ZNF468, ZNF490, ZNF654, HES4, BCL6B, SKIL, TBX15, TRERF1, NEUROD4, MITF, TET3, ZNF256, BACH1, ZNF33B, ALX1, MYSM1, ZNF678, TAL1, CUX2, ZSCAN32, ZNF670, HOXC6, ZNF20, THAP7, ELF3, ZNF479, FOXD4L5, FBXL19, ZBTB37, ZNF341, ETV5, CREB3L1, NR4A3, ZFP30, BARX1, ZNF534, YY1, ATF1, IKZF3, ZFP3, HOXB13, ZNF300, CENPX, ZNF711, NFXL1, ZNF674, ZNF507, HOXD1, ZNF699, ZNF648, ZNF598, ZNF318, JUN, CBLL2, DOT1L, MEIS3, ZNF727, TOPORS, SIX3, GLI1, NCOA2, LHX2, DPF1, FOXI1, ZNF449, FOXE3, ZNF521, HOXB1, ZBTB43, VAX1, CENPT, HIF3A, NR2F2, SOHLH1, ZNF415, NOBOX, FOXR1, RBPJL, ZNF667, IRX6, MEF2D, BCL11B, ZNF423, CIC, FOXJ2, ARID3C, HSF4, ZNF516, THAP4, SIM1, ZEB2, TGIF2, FEZF1, NR4A2, TFE3, ZNF142, KCNIP3, ZNF581, NKRF, ZNF823, ZSCAN20, ZFP92, EGR3, ZNF837, ZSCAN25, ZNF775, RFX3, TIGD4, GTF2IRD2B, ZNF860, PHF1, ZNF233, DMBX1, ZNF285, ZNF589, ZNF573, SATB2, RELA, ZNF888, ONECUT1, MEF2B, NAIF1, TFDP1, ZNF396, NRL, AHRR, SAFB, VENTX, TEAD1, ZNF736, ZNF597, SALL4, FOXD4L4, SIM2, ZNF821, HMG20A, ZNF76, ZNF551, MNT, SMAD1, TEF, FOXN3, RFX8, ZNF165, ZNF486, ZNF587, ZFP57, HOXC9, ZNF708, SGSM2, ZNF705B, HEYL, KLF13, EN1, ZNF724, ZSCAN12, ZNF230, ZNF843, CSRNP3, NKX2-6, RAX, PROX1, DRAP1, ETS2, ZNF883, PATZ1, ZNF714, FOXG1, PRDM5

Column: Table6.xlsx-Sheet1-IGF2BP1_TF_Interactome
Caption: Click here for additional data file
Genes (139): CREB3L2, FOXD1, HIC2, SP1, KLF5, PLSCR1, KLF10, DR1, SRF, ELF1, HSF1, STAT5B, NRF1, FOXK1, FOXO3, ZNF516, ARID2, SATB2, ZBTB34, CXXC5, HIF1A, ZNF770, ZNF33B, ZNF605, TEAD1, ELF3, TFDP1, EGR3, YY1, TCF12, AEBP2, KLF3, ELK4, ZNF706, NACC2, CUX1, STAT3, ZNF830, MEF2D, TGIF1, GATAD2B, MAFK, PRDM8, ZNF521, TCF3, NFKB1, ZNF691, BAZ2A, NPAS3, FOXJ3, CSRNP1, MAX, ZNF302, FOXN2, FOXA1, RBPJ, FOXP1, TCF20, KLF16, ADNP, HMGA2, DNMT1, SMAD3, ETS1, ZNF140, MEIS2, ZEB1, PHF21A, TP53, IRF3, SKI, SMYD3, ETV5, RARA, RUNX1, GTF2IRD1, ZNF438, SP3, AHR, TCF7L2, BHLHE40, RORA, ZNF740, RUNX2, YBX1, FOXP4, ZNF12, FOSL2, NPAS1, ZNF84, CHCHD3, EGR1, JRK, SREBF2, IRF2, STAT1, ZGPAT, MEF2A, JRKL, ZNF33A, NFAT5, ESRRG, ETS2, PBX3, ZNF518A, NCOA2, SOX9, ZNF692, HOXA3, ZNF385C, SON, ZNF462, HOXB7, ASH1L, E2F3, BACH1, HIVEP2, XBP1, NFIC, NCOA3, ISL2, TEAD3, TBX3, ATF4, PPARD, MYSM1, FOXN3, SREBF1, ZNF780A, TBX18, EHF, RXRA, ELK3, RREB1, STAT2, SPEN, HOXB3, ZNF703, KLF6
